Paper: PMC3369696
Gene lists read by software from the paper's tables and supplementary files (Rummagene). Names were converted to human gene symbols, whatever the organism studied; row order is not kept.

Column: v1.xml-Table_4-Gene
Genes (11): ANKRD30A CETP DYNC1I1 ERP44 INVS LIPC NMUR1 PARD3B PRMT6 RERGL WIPF3
